Paper: PMC8329659 (part 4 of 4)
Gene lists read by software from the paper's tables and supplementary files (Rummagene). Names were converted to human gene symbols, whatever the organism studied; row order is not kept.

Column: DataSheet_2.xlsx-Table_S2-Unnamed_190
Caption: cell-related genes were obtained from Bindea et al. (24) and Robert L (25). ( **Table S1**)  Click here for additional data file
Genes (12): CCND3, DLD, EDN1, FAS, GGA2, GPC1, IKZF1, KRT5, MEP1A, NFKBIA, NOTCH4, PRMT2

Column: DataSheet_2.xlsx-Table_S2-Unnamed_191
Caption: cell-related genes were obtained from Bindea et al. (24) and Robert L (25). ( **Table S1**)  Click here for additional data file
Genes (12): ADRA2B, BDNF, EIF1, HDLBP, HMBS, LRIG1, MERTK, NHLH2, SELENOS, TMT1B, WDR33, ZNF112

Column: DataSheet_2.xlsx-Table_S2-Unnamed_192
Caption: cell-related genes were obtained from Bindea et al. (24) and Robert L (25). ( **Table S1**)  Click here for additional data file
Genes (12): ADAM12, BAIAP2, BMP2, CEBPB, GCLC, HACL2, LTA, MYCN, RIT1, ST8SIA4, SWAP70, TFAP2B

Column: DataSheet_2.xlsx-Table_S2-Unnamed_193
Caption: cell-related genes were obtained from Bindea et al. (24) and Robert L (25). ( **Table S1**)  Click here for additional data file
Genes (12): DUSP4, FCER1G, FKBP4, HNF4A, NCAN, PIK3R5, PVR, RETSAT, SKAP2, SLC39A8, VPS50, XCL1

Column: DataSheet_2.xlsx-Table_S2-Unnamed_194
Caption: cell-related genes were obtained from Bindea et al. (24) and Robert L (25). ( **Table S1**)  Click here for additional data file
Genes (12): CD80, CXCL12, IL2RB, IRAG2, LGALS3, PDLIM5, PECAM1, RABGAP1L, SOD1, STAB1, STIP1, TGM2

Column: DataSheet_2.xlsx-Table_S2-Unnamed_195
Caption: cell-related genes were obtained from Bindea et al. (24) and Robert L (25). ( **Table S1**)  Click here for additional data file
Genes (12): ATP4A, CCSER2, DAPP1, ETS1, H1-2, ICOSLG, IRF1, MED24, PDGFRB, TGM2, TNFAIP3, VAMP5

Column: DataSheet_2.xlsx-Table_S2-Unnamed_196
Caption: cell-related genes were obtained from Bindea et al. (24) and Robert L (25). ( **Table S1**)  Click here for additional data file
Genes (12): ABCF2, AK3, ARPP21, CDH13, DNTTIP2, GFPT2, HOXB9, ICAM4, IL18BP, PNP, SLIT2, SNAP91

Column: DataSheet_2.xlsx-Table_S2-Unnamed_197
Caption: cell-related genes were obtained from Bindea et al. (24) and Robert L (25). ( **Table S1**)  Click here for additional data file
Genes (12): AGER, EVI5, ITIH1, KLF2, MXD4, NFYC, NOTCH2, P2RX4, SELENBP1, SERPINB2, XYLT2, ZNFX1

Column: DataSheet_2.xlsx-Table_S2-Unnamed_198
Caption: cell-related genes were obtained from Bindea et al. (24) and Robert L (25). ( **Table S1**)  Click here for additional data file
Genes (12): ABI1, ARID5B, ARTN, ATP5MC1, COLGALT1, ETV4, FOSL2, SEC61A1, TFPI2, TLX1, TNC, TNFRSF1B

Column: DataSheet_2.xlsx-Table_S2-Unnamed_199
Caption: cell-related genes were obtained from Bindea et al. (24) and Robert L (25). ( **Table S1**)  Click here for additional data file
Genes (12): APOL6, CD86, CX3CL1, EFHD1, GPNMB, GPX7, HMOX1, PFKL, PIK3CG, PPIA, SERPINB8, SULT2B1

Column: DataSheet_2.xlsx-Table_S2-Unnamed_200
Caption: cell-related genes were obtained from Bindea et al. (24) and Robert L (25). ( **Table S1**)  Click here for additional data file
Genes (11): CCT6A, CHST4, MXD1, P2RY4, RAD9A, S100A13, SLC28A2, STAT4, TGFB3, TPH1, WIPF1

Column: DataSheet_2.xlsx-Table_S7-Table_S7_Enriched_trems_of_genes_positively_correlated_with_HSPA7_analyzed_via_metascape_database
Caption: cell-related genes were obtained from Bindea et al. (24) and Robert L (25). ( **Table S1**)  Click here for additional data file
Genes (1367): A2M, AANAT, ABCA1, ABCA13, ABCA7, ABCC3, ABHD14B, ABHD15, ABTB1, ABTB3, ACADVL, ACAP1, ACCS, ACOX2, ACP3, ACRBP, ACSL1, ACSM3, ACTA1, ACTN1, ADA2, ADAM12, ADAM28, ADAM32, ADAM8, ADAMTS1, ADAMTS14, ADAMTS2, ADAMTSL4, ADAP2, ADGRE1, ADGRE2, ADGRE3, ADGRG3, ADPGK, ADPRH, AEBP1, AFP, AGBL2, AHNAK, AHNAK2, AIRE, AKR1B10, ALDH3B1, ALOX5, ALOX5AP, ALPK1, ALS2CL, AMDHD2, AMPD3, ANG, ANKRD13D, ANKRD29, ANO9, ANPEP, ANXA11, ANXA2, AOAH, AP1G2, APBB3, APCDD1L, APOBEC3A, APOBEC3C, APOBEC3D, APOBEC3F, APOBEC3H, APOBR, APOL1, APOL2, APOL3, APOL6, AQP9, AREG, ARHGAP18, ARHGAP26, ARHGAP27, ARHGAP29, ARHGAP30, ARHGAP4, ARHGAP45, ARHGAP9, ARHGDIB, ARHGEF1, ARHGEF5, ARID3A, ARID5A, ARL11, ARL14EPL, ARMH1, ARPC1B, ARR3, ARRB2, ARRDC5, ARSA, ARSJ, ASCL2, ASGR2, ATG16L2, ATP13A3, ATP2A3, ATP8B1, ATP8B3, ATP8B4, B4GALT1, BACE2, BACH1, BAIAP2L1, BATF, BCL2A1, BCL3, BDKRB1, BDKRB2, BHLHE40, BICC1, BIN2, BIRC3, BLVRB, BMP1, BMP2K, BMP8A, BNC2, BSND, BTBD19, C15orf62, C16orf54, C1QA, C1QB, C1QC, C1R, C1RL, C1S, C1orf162, C2, C20orf141, C22orf15, C2CD2, C2orf66, C3, C3AR1, C3orf52, C4BPB, C5AR1, C5AR2, C5orf58, C6orf141, CA12, CABP4, CACNA2D4, CALHM2, CALHM6, CALML4, CALML6, CAMP, CAPN11, CAPN12, CAPN2, CARD11, CARD16, CARD6, CARD9, CASP1, CASP10, CASP4, CASP5, CASP8, CASS4, CAST, CATIP, CATSPER1, CATSPERB, CAVIN1, CBLC, CCDC17, CCDC170, CCDC57, CCDC88B, CCDC9B, CCL13, CCL2, CCL20, CCL26, CCL5, CCL7, CCL8, CCN1, CCR1, CCR2, CCR3, CCR4, CCR5, CCR7, CD109, CD14, CD163, CD1A, CD1D, CD2, CD200R1, CD209, CD226, CD244, CD27, CD274, CD2AP, CD300A, CD300C, CD300E, CD300LB, CD33, CD37, CD3D, CD3E, CD4, CD40, CD40LG, CD44, CD46, CD5, CD53, CD6, CD68, CD7, CD70, CD72, CD74, CD80, CD84, CD86, CD93, CD96, CDCP1, CDHR4, CDRT4, CEACAM1, CEACAM21, CEACAM3, CEACAM4, CEBPB, CEBPD, CEMIP, CFAP91, CFB, CFD, CFI, CFLAR, CFP, CHI3L1, CHI3L2, CHKB, CHL1, CHRNA6, CHRNA9, CHST13, CHST15, CHST2, CHST4, CHSY3, CIBAR2, CIDEB, CIITA, CIMAP1B, CIROZ, CISH, CLCA2, CLCF1, CLDN1, CLDN23, CLDN4, CLDN7, CLEC10A, CLEC12A, CLEC2B, CLEC4A, CLEC4D, CLEC5A, CLEC7A, CMKLR1, CMTM7, CMYA5, CNOT12, CNTNAP3, COL12A1, COL13A1, COL15A1, COL16A1, COL1A1, COL1A2, COL24A1, COL27A1, COL3A1, COL5A1, COL5A2, COL5A3, COL6A1, COL6A2, COL6A3, COL7A1, COL8A1, COL8A2, COLGALT1, COXFA4L3, CP, CPA4, CPD, CPQ, CPT1B, CR1, CRACR2A, CRACR2B, CREG1, CRISPLD2, CRTAM, CSF1, CSF1R, CSF2, CSF2RB, CSF3, CSF3R, CST6, CST7, CSTA, CTF1, CTLA4, CTSA, CTSB, CTSC, CTSD, CTSS, CTSW, CTSZ, CUL7, CXCL1, CXCL14, CXCL16, CXCL2, CXCL3, CXCL5, CXCL6, CXCL8, CXCR1, CXCR2, CXCR3, CXCR4, CXCR6, CYB561, CYB561A3, CYBA, CYBB, CYP1B1, CYP2S1, CYP4F22, CYP4V2, CYTH4, CYTIP, DAB2, DAPP1, DCBLD2, DCDC2B, DCUN1D3, DEF6, DENND1C, DENND2D, DENND3, DGKA, DIO1, DIPK2A, DNAH1, DNAH5, DNAI3, DNASE1L1, DOCK2, DOCK5, DOCK8, DOK2, DOK3, DPEP2, DPP4, DPYD, DRAM1, DSC2, DSE, DUSP23, DUSP3, DYNLT3, DYNLT4, DYRK3, DZIP1L, ECHDC2, ECM1, EDEM1, EFCAB13, EFEMP1, EGF, EGR2, EHBP1L1, EHD2, ELF3, ELF4, ELK3, ELL2, EMB, EME2, EMILIN1, EML3, ENG, EOGT, EOMES, EPHA1, EPPK1, EREG, ERO1A, ESPNL, ESR1, ETV6, EVI2B, F11R, F13A1, F3, FAH, FAM114A1, FAM167B, FAM177B, FAM193B, FAM20A, FAM20C, FAM78B, FAP, FAS, FASLG, FBLN5, FBN1, FBP1, FBXL8, FBXO32, FCAR, FCER1G, FCGBP, FCGR1A, FCGR2A, FCGR2B, FCGR3A, FCGR3B, FCGRT, FCHSD1, FCN1, FCRL6, FER1L5, FERMT3, FES, FFAR2, FFAR4, FGD2, FGL2, FGR, FHAD1, FHOD1, FILIP1L, FKBP11, FLI1, FLNA, FLVCR2, FMN1, FMNL1, FMOD, FN1, FNDC3B, FOSL1, FOSL2, FOXP3, FPR2, FPR3, FSCN2, FSTL3, FUCA1, FURIN, FUT7, FXYD5, FYB1, FZD7, G0S2, GAA, GAB3, GABPB2, GADD45B, GAL3ST4, GALNT2, GALNT5, GALNT6, GAPT, GARIN1A, GAS6, GATA3, GBGT1, GBP2, GBP5, GCKR, GCNT1, GFI1, GFPT2, GGT5, GIMAP1, GIMAP4, GIMAP5, GIMAP6, GIMAP7, GIMAP8, GIPC2, GJB2, GLB1L, GLIPR1, GLMP, GM2A, GMIP, GNA15, GNRH1, GNS, GOLGA8N, GOLGA8R, GPBAR1, GPR132, GPR141, GPR157, GPR160, GPR171, GPR18, GPR183, GPR39, GPR55, GPR65, GPR84, GPRC5A, GPRIN3, GPSM3, GPX8, GRAP2, GRIN3B, GRN, GSAP, GSDMD, GUSB, GXYLT2, GZMA, GZMB, GZMM, H6PD, HACD4, HAL, HAMP, HAS3, HCAR2, HCAR3, HCK, HCLS1, HDAC10, HDAC7, HELB, HEPH, HEXA, HEXB, HGSNAT, HHEX, HIC1, HIVEP3, HK3, HKDC1, HLA-DMA, HLA-DMB, HLA-DOA, HLA-DOB, HLA-DPA1, HLA-DPB1, HLA-DQA1, HLA-DQB1, HLA-DRA, HLA-DRB1, HLA-DRB5, HLA-E, HLA-F, HLX, HMOX1, HOATZ, HOXB6, HP, HRH1, HRH2, HSD3B7, HSF4, HSPA6, HTR7, HTRA4, IBSP, ICAM1, ICAM3, ICOS, ICOSLG, IDUA, IER3, IFFO1, IFI30, IGFBP6, IKBKE, IKZF1, IKZF3, IL10, IL10RA, IL10RB, IL12RB1, IL13RA1, IL15, IL15RA, IL16, IL17RA, IL18R1, IL18RAP, IL1A, IL1B, IL1R1, IL1R2, IL1RN, IL21R, IL23A, IL24, IL27, IL2RA, IL2RB, IL2RG, IL32, IL4I1, IL4R, IL6, IL6R, IL7R, ILDR1, INPP5D, INSL3, INSL5, INSRR, IQGAP1, IRAK2, IRAK3, IRF1, IRF4, IRF5, ITGA3, ITGA4, ITGA5, ITGAM, ITGAX, ITGB2, ITGB3, ITGB7, ITK, ITPKC, ITPR3, ITPRIP, ITPRIPL2, JAK3, JAML, JUNB, KCNE1, KCNE4, KCNJ15, KCNK6, KCNMB1, KCNN4, KCNQ1, KCTD12, KIAA1217, KLHDC7A, KLHDC7B, KLHL6, KLKB1, KMO, KRT18, KRT7, KRT75, KRT80, KRT86, KRTAP5-9, KRTCAP3, KYNU, LACC1, LAIR1, LAMB1, LAMB3, LAPTM5, LAT, LATS2, LAX1, LCK, LCP1, LCP2, LCTL, LDLRAD2, LENG8, LEP, LGALS12, LGALS3BP, LGALS8, LHFPL2, LIF, LILRA5, LILRA6, LILRB1, LILRB2, LILRB3, LILRB4, LIPN, LITAF, LMLN, LMNTD2, LNPEP, LOX, LOXL1, LOXL2, LOXL4, LPAR6, LPP, LPXN, LRG1, LRP1, LRRC2, LRRC25, LRRC74B, LRRC8E, LRRFIP1, LRRK1, LSP1, LTB, LTB4R, LTB4R2, LTBP2, LTBP3, LTBR, LTF, LY75, LY9, LY96, LYL1, LYN, LYVE1, LYZ, LZTS1, MACC1, MAF, MAFB, MAFK, MALT1, MAMDC4, MAN1A1, MAN1C1, MAN2A1, MAN2B1, MANBA, MAP2K3, MAP3K21, MAP3K6, MAP3K8, MAP4K1, MAPK13, MAPKAPK2, MARCO, MBD4, MC1R, MCEMP1, MCOLN2, MCTP2, MEDAG, MEFV, MELTF, MET, METRNL, METTL27, MFSD1, MFSD6L, MGAT4A, MGAT4B, MICAL2, MICALL2, MILR1, MKNK1, MLKL, MLPH, MME, MMP14, MMP19, MMP7, MNDA, MNMIP1, MOB3C, MPEG1, MPP1, MPZL3, MR1, MRC1, MRC2, MROH6, MROH7, MS4A14, MS4A4A, MS4A4E, MS4A6A, MS4A7, MSN, MSR1, MT-ATP6, MT-CO1, MT-CYB, MT-ND4, MT-ND4L, MT-ND5, MT-ND6, MTMR11, MUC1, MUC13, MUC3A, MUC6, MVP, MXRA5, MXRA8, MYADM, MYBPC3, MYBPH, MYCBPAP, MYD88, MYH9, MYO1A, MYO1C, MYO1F, MYO1G, MYO7A, MYOF, MZB1, MZF1, NAAA, NABP1, NADSYN1, NAGA, NAGPA, NAIP, NAMPT, NBEAL2, NCF1, NCF2, NCF4, NCKAP1L, NDST2, NECTIN2, NECTIN4, NEK10, NEURL2, NFAM1, NFATC2, NFATC4, NFE2, NFE2L3, NFKB1, NFKB2, NFKBID, NFKBIZ, NHLRC3, NIBAN1, NIPAL2, NKG7, NLRC4, NLRC5, NLRP12, NLRP3, NLRP6, NME8, NMUR1, NNMT, NOD1, NOD2, NPAS2, NPC2, NPEPL1, NR1I2, NRP1, NRP2, NRROS, NUAK2, NUPR1, NXF3, OAF, OCIAD2, OLFML2B, OSBPL3, OSCAR, OSM, OSMR, OXER1, P2RY10, P2RY6, P3H1, P3H3, P4HA2, P4HA3, P4HB, PABPC1L, PAPLN, PAPPA, PARP10, PARP14, PARP15, PARVG, PCED1B, PCOLCE, PCP2, PCSK1, PDCD1, PDK3, PDLIM7, PDPN, PDZK1IP1, PEAK3, PGGHG, PHACTR2, PHOSPHO1, PHYKPL, PI3, PIDD1, PIEZO1, PIGB, PIK3AP1, PIK3CD, PIK3CG, PIK3R5, PIK3R6, PILRA, PIM1, PKD2, PLA2G15, PLA2G2A, PLA2G2C, PLAGL1, PLAU, PLAUR, PLB1, PLBD1, PLBD2, PLCB2, PLCG2, PLEK, PLEKHA7, PLEKHG6, PLEKHN1, PLEKHO2, PLIN2, PLK3, PLP2, PLTP, PLXDC2, PLXNB2, PLXND1, PML, PNPLA2, PNPLA7, PODNL1, POFUT2, POLD4, POSTN, POU2F2, PPP1R13L, PPP1R18, PPP1R3B, PRAM1, PRDM1, PRF1, PRICKLE2, PRICKLE3, PRKCD, PROS1, PRR33, PRRG4, PRRX1, PRSS23, PRSS36, PSD4, PSORS1C1, PSORS1C2, PSTPIP1, PSTPIP2, PTAFR, PTGDR, PTGER2, PTGER4, PTGES, PTGIR, PTGS1, PTGS2, PTPN14, PTPN18, PTPN2, PTPN22, PTPN6, PTPN7, PTPRC, PTPRJ, PTX3, PXN, PYCARD, PYGL, PYHIN1, PYROXD2, PZP, RAB11FIP1, RAB17, RAB27A, RAB38, RAB43, RAC2, RAP2B, RARRES1, RASA2, RASAL3, RASGRP4, RASSF3, RASSF5, RBM47, RBMS1, RCN3, RDH10, REL, RELB, RENBP, RETN, RFTN1, RFX8, RGL3, RGL4, RGS18, RHBDF2, RHOG, RHOH, RILPL2, RIN1, RIN3, RIPK3, RIPOR3, RNASE1, RNASE2, RNASE3, RNASE4, RNASE6, RNASET2, RNF135, RNF144B, RNF149, RNF213, RNF224, RPGRIP1, RRAS, RREB1, RSRP1, RUNX1, RUNX2, RUNX3, S100A11, S100A4, S100A8, S100A9, S1PR4, SAA1, SAA2, SAA2-SAA4, SACK1G, SACK1H, SAP25, SASH3, SAT1, SBNO2, SCARF1, SCIMP, SCNN1A, SCNN1B, SCPEP1, SDC1, SDC4, SEC14L4, SEC24D, SECTM1, SERPINA1, SERPINA3, SERPINA5, SERPINB1, SERPINB9, SERPINE1, SERPING1, SFTPB, SGMS2, SGSH, SH2B3, SH2D2A, SH2D3A, SH3BP2, SH3RF2, SH3TC1, SHC1, SHROOM1, SIGLEC1, SIGLEC10, SIGLEC15, SIGLEC5, SIGLEC7, SIGLEC9, SIL1, SIPA1, SIRPB2, SIRPG, SIT1, SLA, SLA2, SLAMF1, SLAMF6, SLAMF8, SLC10A3, SLC11A1, SLC12A7, SLC15A1, SLC15A3, SLC16A13, SLC16A3, SLC16A5, SLC17A9, SLC20A1, SLC23A3, SLC25A35, SLC25A37, SLC26A2, SLC2A3, SLC2A5, SLC34A3, SLC37A2, SLC39A13, SLC39A8, SLC43A3, SLC46A3, SLC49A3, SLC4A7, SLC51A, SLC5A10, SLC5A9, SLC66A3, SLC67A1, SLC6A6, SLC7A7, SLC7A8, SLC8B1, SLC9A1, SLCO2B1, SLFN12L, SLPI, SNAI1, SNED1, SNTB2, SNX10, SNX20, SNX9, SOAT1, SOCS1, SOCS3, SOD2, SOD3, SP100, SP140, SP140L, SP6, SPATA20, SPATA25, SPATC1, SPHK1, SPI1, SPIB, SPINT1, SPOCD1, SPSB1, SPTBN5, SQSTM1, SREBF1, SRPX2, SSC5D, ST14, ST3GAL1, ST8SIA4, STAB1, STAC, STAC3, STARD5, STAT2, STAT4, STAT5A, STAT6, STC1, STEAP3, STEAP4, STING1, STX11, STX3, STXBP2, SUMF1, SUSD2, SUSD6, SVIL, SYK, SYNC, SYNE4, SYNPO, SYTL1, SYTL3, TACC1, TACSTD2, TAPBP, TASL, TBC1D10C, TBC1D2, TBC1D2B, TBC1D8, TBX19, TBXAS1, TCHH, TCIM, TCIRG1, TDO2, TDRD10, TEAD3, TEC, TENT5A, TEP1, TES, TESMIN, TFEC, TGFB1, TGFBI, TGFBR2, TGM2, THBD, THBS1, THBS3, THEMIS2, TICAM2, TIMD4, TIMP1, TLCD2, TLDC2, TLR1, TLR2, TLR5, TLR6, TLR7, TLR8, TMC8, TMEM106A, TMEM150A, TMEM150B, TMEM154, TMEM236, TMEM255B, TMEM26, TMEM37, TMEM86B, TMEM87B, TMEM91, TMPRSS13, TNC, TNFAIP2, TNFAIP3, TNFAIP8, TNFRSF10A, TNFRSF10B, TNFRSF10C, TNFRSF10D, TNFRSF11A, TNFRSF14, TNFRSF18, TNFRSF1A, TNFRSF1B, TNFRSF25, TNFRSF8, TNFRSF9, TNFSF13, TNFSF13B, TNFSF14, TNFSF15, TNFSF4, TNFSF8, TNIP3, TNS4, TOR4A, TPCN1, TPM2, TPP1, TPRG1, TRABD, TRABD2B, TRADD, TRAF1, TRAF3IP3, TRANK1, TRAT1, TREM1, TREML1, TREML2, TRIB1, TRIM38, TRIM50, TRIM56, TRIM66, TRPM2, TRPM4, TRPV2, TRPV4, TSHZ2, TSKS, TSLP, TSPAN32, TSPAN9, TTC34, TTC39A, TTC39B, TTLL3, TUBB1, TULP2, TXK, TYMP, TYROBP, UBA7, UBASH3A, UBQLNL, UCN2, UNC13D, UNC93B1, UPK3B, UPP1, UTF1, UTS2, UVSSA, VASN, VASP, VAV1, VDR, VENTX, VIM, VMO1, VMP1, VNN1, VNN2, VSIG4, VSIG8, WAS, WDFY4, WIPF1, WIPI1, WWTR1, XAF1, YBX3, ZAP70, ZBTB7B, ZC3H12A, ZC3H12D, ZFP36, ZFP36L1, ZFYVE28, ZMYND15, ZNF217, ZNF467, ZNF683

Column: DataSheet_2.xlsx-Table_S7-Unnamed_6
Caption: cell-related genes were obtained from Bindea et al. (24) and Robert L (25). ( **Table S1**)  Click here for additional data file
Genes (1362): A1BG, A2M, AANAT, ABCA1, ABCA13, ABCA7, ABCC3, ABHD14B, ABHD15, ABTB1, ABTB3, ACADVL, ACAP1, ACCS, ACOX2, ACP3, ACRBP, ACSL1, ACSM3, ACTA1, ACTN1, ADA2, ADAM12, ADAM28, ADAM32, ADAM8, ADAMTS1, ADAMTS14, ADAMTS2, ADAMTSL4, ADAP2, ADGRE1, ADGRE2, ADGRE3, ADGRG3, ADPGK, ADPRH, AEBP1, AFP, AGBL2, AHNAK, AHNAK2, AIRE, AKR1B10, ALDH3B1, ALOX5, ALOX5AP, ALPK1, ALS2CL, AMDHD2, AMPD3, ANG, ANKRD13D, ANKRD29, ANO9, ANPEP, ANXA11, ANXA2, AOAH, AP1G2, APBB3, APCDD1L, APOBEC3A, APOBEC3C, APOBEC3D, APOBEC3F, APOBEC3H, APOBR, APOL1, APOL2, APOL3, APOL6, AQP9, AREG, ARHGAP18, ARHGAP26, ARHGAP27, ARHGAP29, ARHGAP30, ARHGAP4, ARHGAP45, ARHGAP9, ARHGDIB, ARHGEF1, ARHGEF5, ARID3A, ARID5A, ARL11, ARL14EPL, ARMH1, ARPC1B, ARR3, ARRB2, ARRDC5, ARSA, ARSJ, ASCL2, ASGR2, ATG16L2, ATP13A3, ATP2A3, ATP8B1, ATP8B3, ATP8B4, AURKB, B4GALT1, BACE2, BACH1, BAIAP2L1, BATF, BCL2A1, BCL3, BDKRB1, BDKRB2, BHLHE40, BICC1, BIN2, BIRC3, BLVRB, BMP1, BMP2K, BMP8A, BNC2, BSND, BTBD19, C15orf62, C16orf54, C1QA, C1QB, C1QC, C1R, C1RL, C1S, C1orf162, C2, C20orf141, C22orf15, C2CD2, C2orf66, C3, C3AR1, C3orf52, C4BPB, C5AR1, C5AR2, C5orf58, C6orf141, CA12, CABP4, CACNA2D4, CALHM2, CALHM6, CALML4, CALML6, CAMP, CAPN11, CAPN12, CAPN2, CARD11, CARD16, CARD6, CARD9, CASP1, CASP10, CASP4, CASP5, CASP8, CASS4, CAST, CATIP, CATSPER1, CATSPERB, CAVIN1, CBLC, CCDC17, CCDC170, CCDC57, CCDC88B, CCDC9B, CCL13, CCL2, CCL20, CCL26, CCL5, CCL7, CCL8, CCN1, CCR1, CCR2, CCR3, CCR4, CCR5, CCR7, CD109, CD14, CD163, CD1A, CD1D, CD2, CD200R1, CD209, CD226, CD244, CD27, CD274, CD2AP, CD300A, CD300C, CD300E, CD300LB, CD33, CD37, CD3D, CD3E, CD4, CD40, CD40LG, CD44, CD46, CD5, CD53, CD6, CD68, CD7, CD70, CD72, CD74, CD80, CD84, CD86, CD93, CD96, CDCP1, CDHR4, CDRT4, CEACAM1, CEACAM21, CEACAM3, CEACAM4, CEBPB, CEBPD, CEMIP, CFAP91, CFB, CFD, CFI, CFLAR, CFP, CHI3L1, CHI3L2, CHKB, CHL1, CHRNA6, CHRNA9, CHST13, CHST15, CHST2, CHST4, CHSY3, CIBAR2, CIDEB, CIITA, CIMAP1B, CIROZ, CISH, CLCA2, CLCF1, CLDN1, CLDN23, CLDN4, CLDN7, CLEC10A, CLEC12A, CLEC2B, CLEC4A, CLEC4D, CLEC5A, CLEC7A, CMKLR1, CMTM7, CMYA5, CNOT12, CNTNAP3, COL12A1, COL13A1, COL15A1, COL16A1, COL1A1, COL1A2, COL24A1, COL27A1, COL3A1, COL5A1, COL5A2, COL5A3, COL6A1, COL6A2, COL6A3, COL7A1, COL8A1, COL8A2, COLGALT1, COXFA4L3, CP, CPA4, CPD, CPQ, CPT1B, CR1, CRACR2A, CRACR2B, CREG1, CRISPLD2, CRTAM, CSF1, CSF1R, CSF2, CSF2RB, CSF3, CSF3R, CST6, CST7, CSTA, CTF1, CTLA4, CTSA, CTSB, CTSC, CTSD, CTSS, CTSW, CTSZ, CUL7, CXCL1, CXCL14, CXCL16, CXCL2, CXCL3, CXCL5, CXCL6, CXCL8, CXCR1, CXCR2, CXCR3, CXCR4, CXCR6, CYB561, CYB561A3, CYBA, CYBB, CYP1B1, CYP2S1, CYP4F22, CYP4V2, CYTH4, CYTIP, DAB2, DAPP1, DCBLD2, DCDC2B, DCUN1D3, DEF6, DENND1C, DENND2D, DENND3, DGKA, DIO1, DIPK2A, DNAH1, DNAH5, DNAI3, DNASE1L1, DOCK2, DOCK5, DOCK8, DOK2, DOK3, DPEP2, DPP4, DPYD, DRAM1, DSC2, DSE, DUSP23, DUSP3, DYNLT3, DYNLT4, DYRK3, DZIP1L, ECHDC2, ECM1, EDEM1, EFCAB13, EFEMP1, EGF, EGR2, EHBP1L1, EHD2, ELF3, ELF4, ELK3, ELL2, EMB, EME2, EMILIN1, EML3, ENG, EOGT, EOMES, EPHA1, EPPK1, EREG, ERO1A, ESPNL, ESR1, ETV6, EVI2B, F11R, F13A1, F3, FAH, FAM114A1, FAM167B, FAM177B, FAM193B, FAM20A, FAM20C, FAM78B, FAP, FAS, FASLG, FBLN5, FBN1, FBP1, FBXL8, FBXO32, FCAR, FCER1G, FCGBP, FCGR1A, FCGR2A, FCGR2B, FCGR3A, FCGR3B, FCGRT, FCHSD1, FCN1, FCRL6, FER1L5, FERMT3, FES, FFAR2, FFAR4, FGD2, FGL2, FGR, FHAD1, FHOD1, FILIP1L, FKBP11, FLI1, FLNA, FLVCR2, FMN1, FMNL1, FMOD, FN1, FNDC3B, FOSL1, FOSL2, FOXP3, FPR2, FPR3, FSCN2, FSTL3, FUCA1, FURIN, FUT7, FXYD5, FYB1, FZD7, G0S2, GAA, GAB3, GABPB2, GADD45B, GAL3ST4, GALNT2, GALNT5, GALNT6, GAPT, GARIN1A, GAS6, GATA3, GBGT1, GBP2, GBP5, GCKR, GCNT1, GFI1, GFPT2, GGT5, GIMAP1, GIMAP4, GIMAP5, GIMAP6, GIMAP7, GIMAP8, GIPC2, GJB2, GLB1L, GLIPR1, GLMP, GM2A, GMIP, GNA15, GNRH1, GNS, GOLGA8N, GOLGA8R, GPBAR1, GPR132, GPR141, GPR157, GPR160, GPR171, GPR18, GPR183, GPR39, GPR55, GPR65, GPR84, GPRC5A, GPRIN3, GPSM3, GPX8, GRAP2, GRIN3B, GRN, GSAP, GSDMD, GUSB, GXYLT2, GZMA, GZMB, GZMM, H6PD, HACD4, HAL, HAMP, HAS3, HCAR2, HCAR3, HCK, HCLS1, HDAC10, HDAC7, HELB, HEPH, HEXA, HEXB, HGSNAT, HHEX, HIC1, HIVEP3, HK3, HKDC1, HLA-DMA, HLA-DMB, HLA-DOA, HLA-DOB, HLA-DPA1, HLA-DPB1, HLA-DQA1, HLA-DQB1, HLA-DRA, HLA-DRB1, HLA-DRB5, HLA-E, HLA-F, HLX, HMOX1, HOATZ, HOXB6, HP, HRH1, HRH2, HSD3B7, HSF4, HSPA6, HTR7, HTRA4, IBSP, ICAM1, ICAM3, ICOS, ICOSLG, IDUA, IER3, IFFO1, IFI30, IGFBP6, IKBKE, IKZF1, IKZF3, IL10, IL10RA, IL10RB, IL12RB1, IL13RA1, IL15, IL15RA, IL16, IL17RA, IL18R1, IL18RAP, IL1A, IL1B, IL1R1, IL1R2, IL1RN, IL21R, IL23A, IL24, IL27, IL2RA, IL2RB, IL2RG, IL32, IL4I1, IL4R, IL6, IL6R, IL7R, ILDR1, INPP5D, INSL3, INSL5, INSRR, IQGAP1, IRAK2, IRAK3, IRF1, IRF4, IRF5, ITGA3, ITGA4, ITGA5, ITGAM, ITGAX, ITGB2, ITGB3, ITGB7, ITK, ITPKC, ITPR3, ITPRIP, ITPRIPL2, JAK3, JAML, JUNB, KCNE1, KCNE4, KCNJ15, KCNK6, KCNMB1, KCNN4, KCNQ1, KCTD12, KIAA1217, KLHDC7A, KLHDC7B, KLHL6, KLKB1, KMO, KRT18, KRT7, KRT75, KRT80, KRT86, KRTAP5-9, KRTCAP3, KYNU, LACC1, LAIR1, LAMB1, LAMB3, LAPTM5, LAT, LATS2, LAX1, LCK, LCP1, LCP2, LCTL, LDLRAD2, LENG8, LEP, LGALS12, LGALS3BP, LGALS8, LHFPL2, LIF, LILRA5, LILRA6, LILRB1, LILRB2, LILRB3, LILRB4, LIPN, LITAF, LMLN, LMNTD2, LNPEP, LOX, LOXL1, LOXL2, LOXL4, LPAR6, LPCAT1, LPP, LPXN, LRG1, LRP1, LRRC2, LRRC25, LRRC74B, LRRC8E, LRRFIP1, LRRK1, LSP1, LTB, LTB4R, LTB4R2, LTBP2, LTBP3, LTBR, LTF, LY75, LY9, LY96, LYL1, LYN, LYVE1, LYZ, LZTS1, MACC1, MAF, MAFB, MAFK, MALT1, MAMDC4, MAN1A1, MAN1C1, MAN2A1, MAN2B1, MANBA, MAP2K3, MAP3K21, MAP3K6, MAP3K8, MAP4K1, MAPK13, MAPKAPK2, MARCO, MBD4, MC1R, MCEMP1, MCOLN2, MCTP2, MEDAG, MEFV, MELTF, MET, METRNL, METTL27, MFSD1, MFSD6L, MGAT4A, MGAT4B, MICAL2, MICALL2, MILR1, MKNK1, MLKL, MLPH, MME, MMP14, MMP19, MMP7, MNDA, MNMIP1, MOB3C, MPEG1, MPP1, MPZL3, MR1, MRC1, MRC2, MROH6, MROH7, MS4A14, MS4A4A, MS4A4E, MS4A6A, MS4A7, MSN, MSR1, MTMR11, MUC1, MUC13, MUC3A, MUC6, MVP, MXRA5, MXRA8, MYADM, MYBPC3, MYBPH, MYCBPAP, MYD88, MYH9, MYO1A, MYO1C, MYO1F, MYO1G, MYO7A, MYOF, MZB1, MZF1, NAAA, NABP1, NADSYN1, NAGA, NAGPA, NAIP, NAMPT, NBEAL2, NCF1, NCF2, NCF4, NCKAP1L, NDST2, NECTIN2, NECTIN4, NEK10, NEURL2, NFAM1, NFATC2, NFATC4, NFE2, NFE2L3, NFKB1, NFKB2, NFKBID, NFKBIZ, NHLRC3, NIBAN1, NIPAL2, NKG7, NLRC4, NLRC5, NLRP12, NLRP3, NLRP6, NME8, NMUR1, NNMT, NOD1, NOD2, NPAS2, NPC2, NPEPL1, NR1I2, NRP1, NRP2, NRROS, NUAK2, NUPR1, NXF3, OAF, OCIAD2, OLFML2B, OSBPL3, OSCAR, OSM, OSMR, OXER1, P2RY10, P2RY6, P3H1, P3H3, P4HA2, P4HA3, P4HB, PABPC1L, PAPLN, PAPPA, PARP10, PARP14, PARP15, PARVG, PCED1B, PCOLCE, PCP2, PCSK1, PDCD1, PDK3, PDLIM7, PDPN, PDZK1IP1, PEAK3, PGGHG, PHACTR2, PHOSPHO1, PHYKPL, PI3, PIDD1, PIEZO1, PIGB, PIK3AP1, PIK3CD, PIK3CG, PIK3R5, PIK3R6, PILRA, PIM1, PKD2, PLA2G15, PLA2G2A, PLA2G2C, PLAGL1, PLAU, PLAUR, PLB1, PLBD1, PLBD2, PLCB2, PLCG2, PLEK, PLEKHA7, PLEKHG6, PLEKHN1, PLEKHO2, PLIN2, PLK3, PLP2, PLTP, PLXDC2, PLXNB2, PLXND1, PML, PNPLA2, PNPLA7, PODNL1, POFUT2, POLD4, POSTN, POU2F2, PPP1R13L, PPP1R18, PPP1R3B, PRAM1, PRDM1, PRF1, PRICKLE2, PRICKLE3, PRKCD, PROS1, PRR33, PRRG4, PRRX1, PRSS23, PRSS36, PSD4, PSORS1C1, PSORS1C2, PSTPIP1, PSTPIP2, PTAFR, PTGDR, PTGER2, PTGER4, PTGES, PTGIR, PTGS1, PTGS2, PTPN14, PTPN18, PTPN2, PTPN22, PTPN6, PTPN7, PTPRC, PTPRJ, PTX3, PXN, PYCARD, PYGL, PYHIN1, PYROXD2, PZP, RAB11FIP1, RAB17, RAB27A, RAB38, RAB43, RAC2, RAP2B, RARRES1, RASA2, RASAL3, RASGRP4, RASSF3, RASSF5, RBM47, RBMS1, RCN3, RDH10, REL, RELB, RENBP, RETN, RFTN1, RFX8, RGL3, RGL4, RGS18, RHBDF2, RHOG, RHOH, RILPL2, RIN1, RIN3, RIPK3, RIPOR3, RNASE1, RNASE2, RNASE3, RNASE4, RNASE6, RNASET2, RNF135, RNF144B, RNF149, RNF213, RNF224, RPGRIP1, RRAS, RREB1, RSRP1, RUNX1, RUNX2, RUNX3, S100A11, S100A4, S100A8, S100A9, S1PR4, SAA1, SAA2-SAA4, SACK1G, SACK1H, SAP25, SASH3, SAT1, SBNO2, SCARF1, SCIMP, SCNN1A, SCNN1B, SCPEP1, SDC1, SDC4, SEC14L4, SEC24D, SECTM1, SERPINA1, SERPINA3, SERPINA5, SERPINB1, SERPINB9, SERPINE1, SERPING1, SFTPB, SGMS2, SGSH, SH2B3, SH2D2A, SH2D3A, SH3BP2, SH3RF2, SH3TC1, SHC1, SHROOM1, SIGLEC1, SIGLEC10, SIGLEC15, SIGLEC5, SIGLEC7, SIGLEC9, SIL1, SIPA1, SIRPB2, SIRPG, SIT1, SLA, SLA2, SLAMF1, SLAMF6, SLAMF8, SLC10A3, SLC11A1, SLC12A7, SLC15A1, SLC15A3, SLC16A13, SLC16A3, SLC16A5, SLC17A9, SLC20A1, SLC23A3, SLC25A35, SLC25A37, SLC26A2, SLC2A3, SLC2A5, SLC34A3, SLC37A2, SLC39A13, SLC39A8, SLC43A3, SLC46A3, SLC49A3, SLC4A7, SLC51A, SLC5A10, SLC5A9, SLC66A3, SLC67A1, SLC6A6, SLC7A7, SLC7A8, SLC8B1, SLC9A1, SLCO2B1, SLFN12L, SLPI, SNAI1, SNED1, SNTB2, SNX10, SNX20, SNX9, SOAT1, SOCS1, SOCS3, SOD2, SOD3, SP100, SP140, SP140L, SP6, SPATA20, SPATA25, SPATC1, SPHK1, SPI1, SPIB, SPINT1, SPOCD1, SPSB1, SPTBN5, SQSTM1, SREBF1, SRPX2, SSC5D, ST14, ST3GAL1, ST8SIA4, STAB1, STAC, STAC3, STARD5, STAT2, STAT4, STAT5A, STAT6, STC1, STEAP3, STEAP4, STING1, STX11, STX3, STXBP2, SUMF1, SUSD2, SUSD6, SVIL, SYK, SYNC, SYNE4, SYNPO, SYTL1, SYTL3, TACC1, TACSTD2, TAPBP, TASL, TBC1D10C, TBC1D2, TBC1D2B, TBC1D8, TBX19, TBXAS1, TCHH, TCIM, TCIRG1, TDO2, TDRD10, TEAD3, TEC, TENT5A, TEP1, TES, TESMIN, TFEC, TGFB1, TGFBI, TGFBR2, TGM2, THBD, THBS1, THBS3, THEMIS2, TICAM2, TIMD4, TIMP1, TLCD2, TLDC2, TLR1, TLR2, TLR5, TLR6, TLR7, TLR8, TMC8, TMEM106A, TMEM150A, TMEM150B, TMEM154, TMEM236, TMEM255B, TMEM26, TMEM37, TMEM86B, TMEM87B, TMEM91, TMPRSS13, TNC, TNFAIP2, TNFAIP3, TNFAIP8, TNFRSF10A, TNFRSF10B, TNFRSF10C, TNFRSF10D, TNFRSF11A, TNFRSF14, TNFRSF18, TNFRSF1A, TNFRSF1B, TNFRSF25, TNFRSF8, TNFRSF9, TNFSF13, TNFSF13B, TNFSF14, TNFSF15, TNFSF4, TNFSF8, TNIP3, TNS4, TOR4A, TPCN1, TPM2, TPP1, TPRG1, TRABD, TRABD2B, TRADD, TRAF1, TRAF3IP3, TRANK1, TRAT1, TREM1, TREML1, TREML2, TRIB1, TRIM38, TRIM50, TRIM56, TRIM66, TRPM2, TRPM4, TRPV2, TRPV4, TSHZ2, TSKS, TSLP, TSPAN32, TSPAN9, TTC34, TTC39A, TTC39B, TTLL3, TUBB1, TULP2, TXK, TYMP, TYROBP, UBA7, UBASH3A, UBQLNL, UCN2, UNC13D, UNC93B1, UPK3B, UPP1, UTF1, UTS2, UVSSA, VASN, VASP, VAV1, VDR, VENTX, VIM, VMO1, VMP1, VNN1, VNN2, VSIG4, VSIG8, WAS, WDFY4, WIPF1, WIPI1, WWTR1, XAF1, YBX3, ZAP70, ZBTB7B, ZC3H12A, ZC3H12D, ZFP36, ZFP36L1, ZFYVE28, ZMYND15, ZNF217, ZNF467, ZNF683

Column: DataSheet_2.xlsx-Table_S8-Table_S8_Enriched_trems_of_genes_interratted_with_HSPA7_identified_in_NCBI_database_analyzed_via_metascape_database
Caption: cell-related genes were obtained from Bindea et al. (24) and Robert L (25). ( **Table S1**)  Click here for additional data file
Genes (32): ARRB1, BRD7, CAND1, CEP250, COPS5, COPS6, CRY2, CUL1, CUL2, CUL4A, CUL4B, CUL5, DCUN1D1, EEF1AKMT3, HSP90AA1, KCTD10, KMO, LARP7, MCM2, MCM5, MEPCE, METTL18, METTL21A, NEDD8, PPP2R1A, PRKN, TFCP2, TUBG1, UBASH3B, UBXN11, WTAP, YAP1

Column: DataSheet_2.xlsx-Table_S8-Unnamed_6
Caption: cell-related genes were obtained from Bindea et al. (24) and Robert L (25). ( **Table S1**)  Click here for additional data file
Genes (33): ARRB1, BRD7, CAND1, CEP250, COPS5, COPS6, CRY2, CUL1, CUL2, CUL4A, CUL4B, CUL5, DCUN1D1, EEF1AKMT3, ERVW-1, HSP90AA1, KCTD10, KMO, LARP7, MCM2, MCM5, MEPCE, METTL18, METTL21A, NEDD8, PPP2R1A, PRKN, TFCP2, TUBG1, UBASH3B, UBXN11, WTAP, YAP1

Column: DataSheet_2.xlsx-Table_S9-Table_S9_Enriched_trems_of_genes_interratted_with_HSPA7_identified_in_stabase_database_analyzed_via_metascape_database; DataSheet_2.xlsx-Table_S9-Unnamed_6
Caption: cell-related genes were obtained from Bindea et al. (24) and Robert L (25). ( **Table S1**)  Click here for additional data file
Genes (34): CPSF6, CSTF2T, DDX42, EIF4G2, EWSR1, FAM120A, FMR1, FUS, FXR1, FXR2, HNRNPA1, HNRNPU, HNRNPUL1, IGF2BP2, ILF3, KHDRBS1, LSM11, NPM1, PRPF8, PTBP1, RBM27, RO60, SAFB2, SLTM, SMNDC1, SND1, SRSF1, SRSF3, TAF15, TNRC6A, TRA2A, XRN2, YTHDF1, YWHAG
